Paper: PMC10806268 (part 14 of 167)
Source: Rummagene, which extracts columns of genes from supplementary tables. Genes are given as human symbols even where the study used another organism, and not in the table's order.

Column: mmc5.xlsx-h_all_v2022_1_Hs_symbols-Unnamed_76
Genes (2214): AARS1, AASDHPPT, ABAT, ABCA13, ABCA2, ABCA5, ABCB6, ABCC1, ABCC8, ABCD2, ABCD3, ABCD4, ABCG5, ABCG8, ABHD12, ACAA2, ACACB, ACAD9, ACADVL, ACD, ACHE, ACOX1, ACR, ACSL6, ACSM6, ACTA1, ACTB, ACTN1, ACTN2, ACTN3, ACTR10, ACTR5, ADAMTS13, ADAMTS5, ADAMTS7, ADARB1, ADCY4, ADGRD1, ADGRF5, ADGRV1, ADH1A, ADIPOQ, ADM, ADORA2A, ADRA2A, ADRA2B, ADRA2C, ADRB1, ADRB3, AEBP1, AFG3L2, AFP, AGBL4, AGBL5, AGFG1, AGR2, AGRP, AGT, AHCYL1, AIF1, AIG1, AIMP1, AIPL1, AKAP5, AKR1B10, AKR1B15, AKR1C1, AKR1C4, AKR7A2, AKT1, AKT2, AKT3, ALAD, ALKBH1, ALOX12, ALOX12B, ALOX15, ALOX15B, ALYREF, AMHR2, AMPH, ANAPC11, ANAPC2, ANAPC7, ANGPT1, ANGPT2, ANGPTL3, ANK2, ANK3, ANKRD1, ANO10, ANOS1, ANP32B, ANXA1, ANXA2, AP1G1, AP2M1, AP3D1, APBA1, APC, APH1A, APOA1, APOA5, APOB, APOBEC3G, APOBEC3H, APOBEC4, APOC4, APOE, APOO, APP, APPL2, AQP1, AR, ARAP1, ARF1, ARF4, ARF6, ARFGEF1, ARFGEF2, ARFIP2, ARG1, ARHGAP11B, ARHGAP44, ARHGDIG, ARHGEF10, ARHGEF11, ARHGEF15, ARHGEF25, ARHGEF38, ARID1A, ARID1B, ARID3B, ARID4B, ARID5B, ARL13B, ARL6, ARPP19, ARRB2, ARSJ, ARVCF, ASAH2B, ASCC3, ASCL1, ASH1L, ASIC2, ASPM, ASPN, ASZ1, ATF2, ATF4, ATG3, ATG5, ATG9A, ATM, ATOH7, ATP13A4, ATP1A1, ATP1A2, ATP2A2, ATP2B4, ATP5F1B, ATP5IF1, ATP5MC1, ATP5ME, ATP5MJ, ATP6V0C, ATP6V1B2, ATP6V1F, ATP7A, ATP8A2, AWAT2, AXIN1, AXIN2, AZGP1, AZIN2, B2M, B3GALT4, B3GNT4, B3GNT7, B4GALNT3, B4GALT5, B4GALT7, BABAM2, BACE1, BAD, BAG3, BAIAP2, BAIAP2L1, BAMBI, BAX, BBC3, BBS4, BCAM, BCAN, BCCIP, BCL2, BDKRB1, BDNF, BECN2, BEND3, BEX3, BFSP1, BIN1, BIRC2, BIRC5, BLK, BLM, BMAL1, BMI1, BMP2, BMP4, BNIP3, BNIPL, BOLL, BPNT2, BRD8, BRIP1, BTK, BUB1, C1QL1, C1QL4, C1QTNF1, C1S, C5AR1, CA2, CAB39, CACNA1G, CACNA1H, CACNA2D3, CACNG3, CACTIN, CALCA, CALCR, CALHM1, CALM2, CALML6, CALR, CAMK1, CAMK2D, CAMK4, CAMSAP3, CANX, CAPN2, CAPN3, CAPN5, CAPRIN1, CAPZA2, CARD16, CASK, CASP3, CATSPER2, CATSPERE, CAV1, CAV2, CBL, CBLIF, CBLL1, CBX7, CC2D1A, CCAR2, CCDC39, CCDC88A, CCL17, CCL19, CCL21, CCL24, CCL5, CCL7, CCN1, CCN2, CCN3, CCN4, CCND2, CCNE2, CCNT1, CCNY, CCR1, CCR3, CCR5, CCR6, CCR7, CCSAP, CCT4, CCT8, CD14, CD1B, CD200R1, CD209, CD226, CD248, CD28, CD2AP, CD300LG, CD33, CD36, CD3G, CD40, CD55, CD6, CD80, CDC14B, CDC16, CDC25B, CDC37, CDC42EP5, CDC45, CDC7, CDC73, CDCA2, CDCA5, CDCA8, CDH15, CDH23, CDH24, CDH4, CDK1, CDK13, CDK16, CDK2, CDK5R1, CDK9, CDKAL1, CDKN1A, CDKN1B, CDT1, CDY2B, CEACAM1, CEBPE, CEBPG, CELF3, CELF6, CEMIP, CENPC, CENPF, CENPL, CEP120, CEP164, CEP290, CEP295, CEP43, CFAP47, CFL1, CFLAR, CHAC2, CHCHD5, CHEK2, CHERP, CHGA, CHI3L1, CHMP2A, CHMP3, CHMP5, CHMP7, CHN2, CHORDC1, CHP1, CHP2, CHRDL2, CHRM5, CHRNA2, CHRNA3, CHRNA4, CHRNA7, CHST2, CHUK, CIBAR1, CIDEA, CIRBP, CISH, CKS1B, CLASP1, CLASP2, CLCA1, CLCF1, CLCN1, CLCN3, CLCNKA, CLCNKB, CLDN17, CLDN23, CLDN3, CLDN4, CLDN5, CLDN8, CLEC2A, CLEC4G, CLIC2, CLN3, CLNK, CLPTM1, CLRN1, CLRN2, CLSTN1, CLSTN2, CLTC, CLU, CMPK2, CMTM7, CNBD2, CNBP, CNDP2, CNGA1, CNGA2, CNIH3, CNOT1, CNOT10, CNOT12, CNP, CNR1, CNR2, CNTF, CNTFR, CNTNAP2, COG2, COL11A2, COL17A1, COL18A1, COL1A2, COL22A1, COL3A1, COL4A1, COL5A1, COL6A3, COL6A6, COLEC10, COLEC11, COMMD1, COMMD2, COPA, COPG2, COPS5, COPS6, COQ6, COX14, COX6C, COX7A1, COX8A, CPB2, CPLX3, CPSF3, CR2, CRABP1, CRADD, CRB1, CREB1, CREB3L4, CRHR2, CRIPTO, CRK, CRKL, CROT, CRTAM, CRTC1, CRTC3, CRYBB3, CSF1R, CSF2, CSF3, CSGALNACT2, CSH2, CSMD1, CSNK1E, CSNK1G2, CSNK2A2, CSNK2B, CSPP1, CTBP1, CTBP2, CTC1, CTCF, CTDP1, CTDSP1, CTDSPL2, CTF1, CTH, CTNNB1, CTNNBIP1, CTSA, CTSC, CTSG, CTSH, CTSK, CTSL, CUL1, CUL2, CUL3, CXADR, CXCL3, CXCL5, CXCL6, CXCR2, CXCR4, CYBRD1, CYC1, CYCS, CYFIP1, CYP17A1, CYP19A1, CYP1A1, CYP1B1, CYP26C1, CYP46A1, CYP4A11, CYP4F22, CYP4F3, CYP7B1, DACT1, DAD1, DAP, DAPK1, DAZ4, DBF4, DBF4B, DBNL, DCDC1, DCHS1, DCP2, DCPH1, DCX, DDIT4, DDOST, DDX21, DDX25, DDX3X, DDX5, DDX53, DDX56, DECR2, DEDD2, DEFB103B, DEFB104B, DEFB106B, DEGS2, DENND2D, DESI2, DET1, DFFB, DGKH, DGKI, DGKQ, DGLUCY, DHCR7, DHRS4, DHX16, DHX34, DHX9, DIAPH1, DIAPH2, DICER1, DIS3, DISC1, DKKL1, DLG1, DLG2, DLG5, DMAP1, DMBX1, DMTN, DNA2, DNAI1, DNAJA1, DNAJC15, DNAJC3, DNAJC9, DNASE1L3, DNM3, DNMT1, DNMT3A, DOCK4, DPF1, DPH3, DPM3, DPP4, DRAXIN, DRD1, DRD2, DRD3, DRD4, DSCAM, DSG2, DSG4, DSP, DSTYK, DTL, DTNBP1, DUOX2, DUSP10, DUSP22, DVL1, DYNC1I1, DYNLL1, DYNLT4, DYRK1A, DZIP1, E2F7, ECE1, ECI2, ECT2, EDC4, EDN1, EDN2, EDN3, EDNRA, EEF1A1, EFEMP2, EGF, EGFR, EGR2, EHD1, EHD3, EHMT1, EID3, EIF1, EIF2AK2, EIF2B4, EIF4G1, EIF5AL1, EIF5B, ELANE, ELF1, ELF4, ELL3, ELMO2, ELN, ELOA, ELOVL4, EMB, EMILIN1, EML4, ENG, ENHO, ENPP1, ENPP3, ENY2, EOMES, EP300, EPAS1, EPB41, EPB41L5, EPC1, EPDR1, EPHA2, EPHB1, EPHB2, EPHB6, EPS8L3, ERBB4, ERCC2, ERCC3, ERCC4, ERCC6, ERCC8, EREG, ERO1A, ETF1, ETFDH, ETS1, ETS2, EVPL, EXOC3, EXOSC1, EXPH5, F11R, F13A1, F2, F2R, F2RL1, F3, F7, FABP5, FADD, FAM107A, FAM161B, FAM20C, FAM91A1, FANCA, FANCD2, FAS, FASLG, FASTKD2, FBH1, FBN1, FBP1, FBXO17, FBXO5, FBXW11, FBXW7, FBXW8, FCER1G, FCGR2B, FCN1, FEN1, FER, FERD3L, FERMT2, FFAR1, FGA, FGB, FGD1, FGF1, FGF13, FGF18, FGF19, FGF2, FGF20, FGF21, FGF3, FGF6, FGF9, FGFR3, FHIT, FHL2, FHOD1, FKBP1A, FKBP1B, FKBP6, FKBP8, FKTN, FLCN, FLNA, FLOT2, FLRT3, FLT1, FMN2, FN1, FNBP1L, FOLR1, FOS, FOSL1, FOXA2, FOXC2, FOXD1, FOXH1, FOXJ1, FOXL1, FOXN4, FOXO1, FOXO3, FOXP4, FOXS1, FRAT2, FTSJ3, FUT1, FUT4, FUT8, FXYD2, FYB1, FZD1, FZD2, FZD4, FZD5, FZD6, FZD7, GAB1, GAB2, GABARAP, GABRA6, GABRQ, GABRR2, GALC, GALK2, GALNT1, GALNT2, GALNT6, GALNT9, GALR2, GAPDH, GART, GAS1, GAS6, GATA1, GATA2, GATA3, GBP1, GBX2, GCLC, GCLM, GCN1, GCNT2, GDF3, GDF6, GDF7, GEMIN4, GH1, GHRHR, GHRL, GHSR, GIGYF2, GIPC1, GJA1, GJB1, GLG1, GLI3, GLMN, GLRX2, GLUD1, GMIP, GMPS, GNA12, GNA13, GNAI1, GNAI2, GNAQ, GNAS, GNAT1, GNB2, GNB5, GNG10, GNG2, GNG5, GNGT2, GNPAT, GOLGA8M, GOLT1B, GOSR1, GP2, GP9, GPAM, GPC1, GPCPD1, GPER1, GPHRB, GPI, GPIHBP1, GPLD1, GPR143, GPR146, GPR149, GPR18, GPR183, GPR37L1, GPR4, GPR68, GPRASP3, GPS2, GPX1, GREM1, GRHL3, GRIA1, GRID2, GRIK4, GRIN1, GRIN2A, GRIN2B, GRIN2D, GRM1, GRM6, GRN, GRPEL2, GSK3A, GSK3B, GSN, GSTA3, GSTP1, GSX1, GTF2E1, GTF2H1, GTF3C2, GUCY2D, GUK1, H1-1, H1-3, H2AC1, H2AC14, H2AC18, H2AC21, H2AC4, H2AC7, H2AC8, H2AZ1, H2AZ2, H2BC1, H2BC10, H2BC12L, H2BC13, H2BC14, H2BC15, H2BC17, H2BC18, H2BC21, H2BC7, H3-3A, H3C1, H3C10, H3C11, H3C12, H3C15, H4C11, H4C15, H4C3, H4C6, H4C9, HACD1, HACD2, HACD4, HAMP, HAO2, HAP1, HARS2, HAS2, HAVCR1, HBB, HBEGF, HBZ, HDAC2, HDAC4, HDAC9, HDGF, HDGFL2, HEG1, HELLS, HERPUD2, HES1, HES5, HEXB, HFE, HGF, HIP1R, HK3, HLA-A, HLA-C, HLA-DMA, HLA-DRB1, HLA-E, HMCES, HMGA2, HMGB2, HMGCR, HMGCS2, HNF1A, HNF1B, HNRNPA1, HNRNPH3, HOXB13, HOXB2, HOXB6, HOXD3, HP, HRAS, HS6ST2, HSP90AB1, HSPA1A, HSPA1B, HSPA8, HSPA9, HSPD1, HSPH1, HTR2A, HTR3A, HTR3B, HTR7, HTRA2, HTT, HUS1, HUS1B, HUWE1, IARS2, ICE1, ICOSLG, ID2, IDE, IDH3G, IDI1, IFI27, IFI30, IFIH1, IFIT5, IFNA10, IFNA21, IFNA5, IFNA7, IFNA8, IFNB1, IFNG, IFNK, IFNL1, IFT20, IFT27, IFT38, IFT43, IFT56, IFT74, IFT81, IGF1R, IGF2, IGFBP5, IKBKB, IKZF3, IL12A, IL12B, IL12RB2, IL13, IL15, IL17RB, IL17RC, IL18, IL18R1, IL1A, IL1B, IL2, IL20RB, IL2RA, IL31RA, IL36A, IL3RA, IL4, IL4R, IL5, IL6, IL9, ILDR2, ILRUN, IMPDH2, INCENP, ING3, INHBE, INPP1, INPP5J, INPP5K, INPPL1, INS, INSC, IQCB1, IQGAP3, IRF3, IRF7, IRGM, IRS2, ISG20L2, ISL1, ISOC1, ITGA1, ITGA2, ITGA2B, ITGA4, ITGA5, ITGAV, ITGB1BP1, ITGB2, ITGB4, ITGB7, ITGB8, ITPKB, ITPR2, IVL, IZUMO1R, JAG1, JAG2, JAK2, JAK3, JAM2, JCAD, JPT2, JTB, JUND, JUP, KASH5, KAT5, KAT7, KAT8, KCNA1, KCNA4, KCNA5, KCNAB2, KCNB1, KCNE5, KCNG2, KCNG3, KCNJ10, KCNJ2, KCNJ3, KCNJ5, KCNK1, KCNK3, KCNK5, KCNK9, KCNN3, KCNQ1, KDM1A, KIAA0753, KIF12, KIF16B, KIF1C, KIF26A, KIF5A, KIF6, KIFC2, KIFC3, KIR3DL2, KIT, KLC1, KLF15, KLF4, KLF5, KLHL22, KLRC4, KMT2A, KMT2B, KMT2D, KPNA4, KRT20, KRT27, KRT71, KRTAP1-3, KRTAP19-1, KRTAP20-1, KRTAP6-1, KYNU, LAMP1, LARP1, LARP6, LAX1, LBH, LCAT, LDB1, LDHA, LDLR, LEF1, LEMD2, LEP, LFNG, LGALS9, LHCGR, LHX1, LIF, LIG4, LILRB1, LILRB4, LIMA1, LIME1, LIMK1, LIN28A, LIN54, LIPC, LIPH, LMCD1, LMNB1, LMTK3, LNPK, LOX, LPA, LRAT, LRP5, LRP8, LRRC40, LRRC55, LRRK1, LRRK2, LRSAM1, LSM11, LSM4, LSM7, LSS, LTB4R2, LTBP4, LTK, LY6E, LYN, M6PR, MACROD2, MAD1L1, MAD2L1, MAD2L2, MAGEA2B, MAK, MAN1B1, MAN2A2, MAP2, MAP2K1, MAP2K2, MAP2K7, MAP3K13, MAP3K2, MAP3K8, MAP4K3, MAP6, MAP6D1, MAP7D3, MAPK11, MAPK13, MAPK15, MAPK3, MAPK6, MAPK8, MAPK8IP2, MAPK9, MAPKAPK2, MAPRE1, MAPRE3, MARCHF5, MARCHF7, MARCO, MARK4, MARS1, MAS1, MAVS, MBD2, MBL2, MBLAC1, MBP, MC3R, MCC, MCM3AP, MCRS1, MDC1, MDK, MDM2, ME2, MED12, MEF2A, MEF2C, MEGF11, MEIOC, MEIS1, MEPCE, MERTK, MET, METAP2, METTL1, METTL16, MFF, MFN1, MFSD2A, MGAT5, MGRN1, MICAL1, MICOS13, MIEF2, MINDY1, MINDY4B, MIOX, MLF1, MMP12, MMP25, MORC3, MPC2, MR1, MRAP2, MRNIP, MRPL3, MRPL53, MRPL55, MRPL9, MRPS11, MRPS17, MRPS18B, MS4A6E, MSH2, MSX1, MT-CO3, MT3, MTBP, MTFMT, MTHFR, MTM1, MTMR7, MTNR1B, MTOR, MUC1, MUCL1, MYBL2, MYC, MYDGF, MYEF2, MYF5, MYH3, MYL12A, MYO10, MYO18A, MYO1D, MYO1G, MYO5A, MYO7B, MYOCD, MZT1, NAA10, NAA60, NACA, NALCN, NANP, NAXE, NBEA, NCAPD2, NCBP1, NCK1, NCKAP1, NCOA2, NCOA3, NCOR1, NDC80, NDEL1, NDFIP1, NDP, NDUFA2, NDUFA5, NDUFAB1, NDUFAF1, NDUFB6, NDUFB9, NDUFS4, NDUFS6, NDUFV2, NDUFV3, NEBL, NEDD9, NEIL1, NELFE, NES, NETO1, NEU4, NEURL1, NEUROD1, NF1, NFATC2, NFE2L2, NFKBID, NGF, NIPBL, NKX2-6, NKX3-1, NLGN1, NLGN2, NLGN3, NLRC5, NLRP12, NLRP3, NLRP7, NME2, NMUR1, NNMT, NNT, NOAZFP, NOC2L, NOCT, NOD2, NODAL, NOS1AP, NOS3, NOSIP, NOTCH1, NOTCH4, NOXO1, NPHP1, NPHP3, NPLOC4, NPPA, NPPC, NPTX1, NR1H2, NR1H4, NR2E1, NR2F2, NR3C1, NRAS, NRCAM, NRG1, NRK, NRP1, NSG1, NSL1, NT5DC1, NTN5, NTRK1, NTRK2, NUBP1, NUDC, NUDT16, NUDT2, NUDT7, NUP107, NUP160, NUP214, NUP35, NUP43, NUP54, NUP62, NUP88, NUP93, NUPR1, NUPR2, OAS1, OBSL1, OCLN, ODAD2, ODC1, OGDHL, OGFOD3, OGG1, OLFM4, OPHN1, OPN5, OPRM1, OR10H3, OR13C3, OR13F1, OR1N2, OR51E1, OR5B12, OR6N1, OR7D2, OSBPL3, OSMR, OSTM1, OTOP1, OTUD5, OTUD7A, OVOL2, OXSM, OXT, P2RX7, P2RY11, P2RY12, P3R3URF, PABPC1L, PABPC4L, PADI2, PAFAH1B1, PAFAH1B2, PAG1, PAK2, PARD3, PARK7, PARP1, PARP9, PARPBP, PATL1, PAX2, PAXIP1, PBK, PCBD2, PCCA, PCCB, PCK2, PCLO, PCM1, PCNA, PCSK1, PCSK9, PCYOX1L, PCYT1B, PDCD10, PDCD5, PDE1B, PDE2A, PDE9A, PDGFD, PDGFRA, PDIA2, PDLIM7, PDP1, PDPK1, PDX1, PENK, PER1, PEX6, PFN1, PFN2, PFN3, PGAM4, PGAP1, PGAP2, PGK1, PGM1, PHB1, PHEX, PHKG1, PHYHD1, PIK3CA, PIK3CB, PIK3CD, PIK3CG, PIK3IP1, PIK3R2, PIK3R3, PINK1, PINX1, PITHD1, PITX2, PITX3, PKD1, PKLR, PKN1, PKN2, PLA1A, PLA2G12B, PLA2G15, PLA2G1B, PLA2G3, PLCB1, PLCB2, PLCD3, PLCG2, PLD1, PLD6, PLEC, PLEK2, PLEKHG3, PLIN5, PLK4, PLK5, PLN, PLPP1, PLPP6, PLSCR4, PMCH, PML, PMVK, PNKD, PNPLA2, POC1B, PODN, POLD1, POLE, POLE3, POLE4, POLL, POLQ, POLR2D, POLR2G, POLR3H, POLRMT, POM121, PON3, POPDC1, POSTN, POU3F1, POU4F2, POU4F3, POU5F1, PPARA, PPARG, PPIA, PPIL2, PPM1A, PPM1E, PPP1R14D, PPP1R1C, PPP1R9B, PPP2R1A, PPP2R3C, PPP2R5D, PPP2R5E, PPP3CA, PPP3R1, PPP3R2, PPP4R3A, PRDM1, PRDM12, PRDM14, PRDX1, PREB, PRICKLE1, PRKAB2, PRKACA, PRKACB, PRKAR2A, PRKCA, PRKCD, PRKCG, PRKCSH, PRKN, PRMT2, PRMT7, PRNP, PROC, PRODH2, PROM1, PRPF4, PRPH, PRPS2, PSEN1, PSG3, PSMA1, PSMA3, PSMA5, PSMA8, PSMB2, PSMB3, PSMB7, PSMB9, PSMC1, PSMC2, PSMD10, PSMD11, PSMD2, PSMD6, PSMD7, PSMD9, PTAFR, PTEN, PTGFRN, PTGIS, PTGS2, PTH, PTK2, PTK2B, PTK7, PTN, PTPMT1, PTPN11, PTPN20, PTPN22, PTPN9, PTPRC, PTPRJ, PTPRO, PTPRR, PTPRZ1, PVALEF, PXN, PYCR1, PYDC2, RAB10, RAB12, RAB1A, RAB34, RAB39A, RAB39B, RAB40A, RAB40AL, RAB42, RAB43, RAB44, RAB4B, RAB5A, RAB7A, RAB8A, RAB8B, RAB9A, RABEP2, RAC1, RAC2, RAC3, RACGAP1, RAD1, RAD17, RAD21, RAD51, RAD51AP1, RAI1, RALBP1, RALGAPA1, RAN, RAP1GAP2, RASA3, RASSF1, RB1, RB1CC1, RBBP8, RBFOX1, RBM44, RBMY1B, RBPMS, RC3H1, REEP5, REL, RELA, REPIN1, REXO2, RFC4, RFTN1, RGCC, RGS14, RGS2, RGS7BP, RHOA, RHOB, RHPN1, RIPK1, RIPK4, RIPOR2, RLIM, RMI2, RNASEH2B, RNASET2, RNF111, RNF126, RNF13, RNF138, RNF157, RNF169, RNF43, RNF8, ROBO1, ROCK1, RORA, RORC, RP1, RP2, RPL15, RPL17, RPL32, RPL6, RPLP0, RPLP1, RPN1, RPP25, RPRD1B, RPS11, RPS12, RPS14, RPS16, RPS17, RPS19, RPS2, RPS21, RPS24, RPS4Y1, RPS5, RPS6KA2, RPS6KA6, RPS6KB1, RRP36, RSAD2, RSPO2, RTN1, RTN4RL1, RTRAF, RUBCNL, RYK, RYR2, S100A12, S100A7, S100A8, S100A9, S1PR1, SAGE1, SALL4, SAMD13, SAP18, SAP30, SAP30L, SARDH, SARM1, SAT1, SAXO2, SBNO2, SCAI, SCARB2, SCARF2, SCIMP, SCN2A, SCN2B, SCN3A, SCN4B, SCP2D1, SCRIB, SCTR, SCUBE3, SCX, SCYL2, SDC2, SDCCAG8, SDE2, SDHAF1, SDHB, SDK2, SEC13, SEC16B, SEC23B, SEC61B, SELENOP, SELENOS, SEM1, SEMA3C, SEMA3E, SEMA3F, SEMA5B, SEMA6D, SEPTIN11, SEPTIN2, SEPTIN6, SERPINA1, SERPINB2, SERPINE1, SERPINF2, SESN2, SET, SETDB2, SETX, SF3A3, SFRP2, SFRP4, SGMS1, SH3BP1, SH3RF2, SHFL, SHH, SHROOM3, SIAH1, SIAH2, SIK1, SIK2, SIN3A, SIRPA, SIRT1, SIRT2, SIRT6, SKA1, SKOR1, SKOR2, SKP1, SKP2, SLC11A2, SLC12A2, SLC15A2, SLC15A3, SLC15A4, SLC16A13, SLC16A3, SLC17A8, SLC18A3, SLC1A1, SLC1A4, SLC22A5, SLC23A2, SLC25A1, SLC25A18, SLC25A24, SLC25A4, SLC25A46, SLC26A2, SLC26A3, SLC26A5, SLC26A6, SLC26A7, SLC27A1, SLC27A2, SLC28A1, SLC28A3, SLC2A5, SLC30A1, SLC30A10, SLC32A1, SLC35D3, SLC36A1, SLC36A2, SLC37A4, SLC38A2, SLC38A4, SLC39A6, SLC46A1, SLC47A2, SLC4A2, SLC4A5, SLC5A1, SLC5A12, SLC5A3, SLC6A1, SLC6A4, SLC6A5, SLC6A8, SLC6A9, SLC7A11, SLC7A13, SLC7A7, SLC8A3, SLC8B1, SLC9A1, SLC9A2, SLC9B1, SLC9C2, SLCO1B1, SLCO1B3, SLITRK4, SLITRK5, SLITRK6, SMAD4, SMAD7, SMARCD2, SMCHD1, SMCP, SMG6, SMO, SMOC2, SMPD3, SMPD4, SMURF1, SNAI2, SNAP25, SNAPIN, SNCA, SNRPE, SNRPN, SNTN, SNX18, SNX19, SOAT2, SOCS1, SOCS3, SOD1, SORL1, SORT1, SOS1, SOS2, SOST, SOX11, SOX2, SOX30, SOX4, SOX8, SOX9, SP1, SPAG9, SPART, SPATA13, SPC25, SPCS2, SPDYE15, SPINK13, SPINK9, SPIRE1, SPNS2, SPOCK3, SPOPL, SPP1, SPRR2G, SPTA1, SQLE, SQSTM1, SRARP, SRC, SRD5A3, SREBF1, SRI, SRPK1, SRPX2, SRRT, SSNA1, ST3GAL1, ST6GALNAC2, ST6GALNAC6, ST8SIA1, STAC2, STAC3, STAG2, STAP1, STARD13, STAT6, STEAP2, STEAP4, STIM1, STK11IP, STON1, STOX1, STRA8, STX11, STX16, STX2, STX3, STXBP1, SUCLG2, SUDS3, SULT1A4, SULT1B1, SUMO1, SUMO3, SUN1, SUV39H1, SV2A, SYF2, SYK, SYNCRIP, SYNJ2, SYNPO, SYT11, SYT17, SYT4, SYT7, SYT9, TACC2, TADA2B, TAF1, TAF3, TAP1, TASOR, TBC1D2, TBC1D21, TBC1D24, TBC1D30, TBCD, TBK1, TBL1Y, TBX21, TBXAS1, TCF21, TCF4, TCTN2, TEK, TEKT5, TENT4A, TERF1, TERT, TESK1, TEX19, TFAP4, TFF3, TFPI, TFR2, TFRC, TGFA, TGFB2, TGFBRAP1, TGM2, TGM3, THBS2, THEM4, THOC3, THRA, THY1, TIAM2, TIPRL, TJP1, TJP2, TKFC, TKT, TLE4, TLK2, TLN1, TLR9, TMCC1, TMED10, TMED2, TMED5, TMEM102, TMEM135, TMEM165, TMEM17, TMEM184A, TMEM38B, TMEM64, TMF1, TMOD2, TMOD3, TMOD4, TMSB4X, TMUB1, TNF, TNFAIP6, TNFRSF10A, TNFRSF13B, TNNI1, TOB2, TOMM6, TP53, TP63, TPCN2, TRA2B, TRAF2, TRAF5, TRAF6, TRAK1, TRAPPC12, TRAT1, TREM2, TRIAP1, TRIB2, TRIM11, TRIM21, TRIM38, TRIM66, TRIM75, TRIML2, TRIOBP, TRIP13, TRIT1, TRPM2, TRPV1, TRPV4, TSG101, TSPYL2, TSSK4, TTBK1, TTC36, TTL, TTR, TUBAL3, TUBB, TUBB3, TUBB4A, TUBB4B, TUBGCP3, TUBGCP5, TWF1, TWF2, TWIST1, TWSG1, TYROBP, TYRP1, TYW1, TYW1B, UBA52, UBAC2, UBASH3B, UBB, UBC, UBE2C, UBE2D2, UBE2G2, UBE2I, UBE2J2, UBE2K, UBL4B, UBOX5, UBR2, UBTFL1, UBXN1, UCHL1, UCN3, UGT1A3, UNC119, UNC13B, UPF1, UQCR10, UQCR11, UQCRH, UQCRHL, URI1, UROS, USP16, USP17L2, USP19, USP33, USP4, USP47, USP50, USP53, UTP14C, UTS2, UTS2B, VAMP2, VAPB, VASH1, VAV2, VAV3, VCL, VCPKMT, VDAC1, VEGFA, VIL1, VIM, VIP, VIPR1, VIT, VPS11, VPS13C, VPS26B, VPS33B, VPS37B, VPS45, VPS4A, VPS72, VSIG4, VSTM2L, VTI1B, VWA2, WAS, WASF3, WASL, WBP2, WBP2NL, WBP4, WDFY4, WDR19, WDR45, WDR46, WDR48, WDR6, WNK1, WNT1, WNT11, WNT3, WNT3A, WNT5A, WNT7A, WNT8A, WRAP53, WSB1, WT1, WWP2, WWTR1, XIRP1, XPC, XRN1, XRN2, YBX3, YEATS4, YIF1B, YJU2B, YRDC, YTHDF1, YTHDF2, YWHAE, YWHAZ, YY1, ZACN, ZBTB7A, ZBTB8A, ZC3H12A, ZC3H14, ZDHHC15, ZDHHC23, ZEB1, ZIC1, ZIC3, ZKSCAN3, ZMIZ1, ZNF106, ZNF266, ZNF281, ZNF430, ZNF658, ZNHIT3
